Gene lists read by software from the paper's tables and supplementary files (Rummagene). Names were converted to human gene symbols, whatever the organism studied; row order is not kept.

Genes (10): CYP1A2, CCND1, ABCG2, CYP3A4, CYP1B1, ABCB1, CYP1A1, CCNA2, NR1I2, CDKN1A
Column: v1.xml-Table_1-Gene

Genes (10): GABRA1, GABRA4, GABRA2, CDK2, CCNB1, GABRA5, GABRA6, GABRA3, IL6, GABRG2
Column: v1.xml-Table_1-Gene_1

Paper: PMC13665118
